Source: Rummagene, which extracts columns of genes from supplementary tables. Genes are given as human symbols even where the study used another organism, and not in the table's order.

Genes (20): AKT1, COL1A2, COMP, FGF18, FZD2, FZD3, FZD6, ITGB3, LAMA2, NFATC1, NFATC2, PIK3CA, PIK3CD, PLCB1, PLCB4, TGFA, TNC, WNT5A, WNT5B, WNT7B
Column: ADMA-37-2313722-s001.pdf-2-COL1A1

Genes (17): AKT1, COMP, FZD2, FZD3, FZD8, ITGA1, ITGA5, MTOR, NFATC1, NFATC2, PIK3CD, PLCB1, PLCB4, TGFA, THBS1, WNT5A, WNT7B
Column: ADMA-37-2313722-s001.pdf-3-COL1A1

Paper: PMC11733723
